Paper: PMC13568479
Gene lists read by software from the paper's tables and supplementary files (Rummagene). Names were converted to human gene symbols, whatever the organism studied; row order is not kept.

Column: btag345_supplementary_data.pdf-6-Unnamed_1
Genes (13): BAK1, GATA3, EEF2, RPS6, CTNNB1, CCNB1, CAV1, GSK3A, COL6A1, ESR1, KDR, FN1, MAPK1

Column: btag345_supplementary_data.pdf-6-Stage_II
Genes (12): ESR1, RPS6, CHEK1, HSPA1A, MRE11, CCNB1, FN1, CAV1, PCNA, MAPK1, GATA3, BID

Column: btag345_supplementary_data.pdf-6-Stage_III
Genes (13): RPS6, BAK1, GATA3, INPP4B, ESR1, CCNB1, CAV1, COL6A1, CTNNB1, MYC, FN1, KDR, MAPK1
